Paper: PMC5376075
Gene lists read by software from the paper's tables and supplementary files (Rummagene). Names were converted to human gene symbols, whatever the organism studied; row order is not kept.

Column: v1.xml-Table_1-Subfamily
Genes (8): TLR3, TLR6, TLR10, TLR5, TLR4, TLR8, TLR9, TLR2
